Paper: PMC4211409
Source: Rummagene, which extracts columns of genes from supplementary tables. Genes are given as human symbols even where the study used another organism, and not in the table's order.

Column: fncel-08-00352.pdf-3-Unnamed_0
Genes (5): MMP2, MMP3, MMP9, TIMP1, TIMP3
